Paper: PMC1933580
Gene lists read by software from the paper's tables and supplementary files (Rummagene). Names were converted to human gene symbols, whatever the organism studied; row order is not kept.

Column: 1471-2156-8-43-S1.doc-0-Gene
Caption: A list of **1**  Additional file 1384 SNPs selected for genotyping by Illumina. The table provided lists the 384 SNPs that were submitted to Illumina for genotyping. Predicted SNP function, amino acid substitution (where relevant), percentage identity in mouse, and gene and chromosome locations are given for each SNP  Click here for file
Genes (116): AGER APOD APP AR BACE1 CAT CDKN1B CHRM2 CP CRYAB CSNK1D CTNNB1 CTSD CTSH CTSS CTSZ DDIT3 DNAJB1 DNAJB2 FOSB FOXO3 FTL GCLC GFAP GGT1 GLRX GPX1 GPX4 GSR GSS GSTA1 GSTA2 GSTA3 GSTA4 GSTA5 GSTK1 GSTM1 GSTM3 GSTM4 GSTM5 GSTO1 GSTO2 GSTP1 GSTT1 GSTT2 GSTZ1 HMOX1 HMOX2 HSPA12A HSPA12B HSPA1A HSPA1L HSPA2 HSPA4 HSPA5 HSPA6 HSPA8 HSPA9 HTR2A IDE IL1B JUNB LTF MPO MSRA MSRB2 NDRG1 NDUFA10 NDUFA3 NDUFA6 NDUFA7 NDUFA8 NDUFA9 NDUFAB1 NDUFB10 NDUFB5 NDUFB7 NDUFB8 NDUFB9 NDUFC2 NDUFS1 NDUFS2 NDUFS3 NDUFS4 NDUFS5 NDUFS6 NDUFS7 NDUFS8 NDUFV1 NDUFV2 NDUFV3 NOS1 NOS2 NOS3 NR2C2 PLAU PON2 PRDX1 PRDX2 PRDX3 PRDX4 PRDX5 SAA2 SELENOP SLC25A27 SOD2 SOD3 TF TXN TXN2 TXNRD1 TXNRD2 TXNRD3 UCP2 VEGFA VIM

Column: 1471-2156-8-43.nxml--Unnamed_0
Caption: A list of 141 brain-expressed genes was selected and provided to Illumina (table **5**)  Cognitive Ageing Candidate Genes (expressed in the brain)antioxidant defence genesBACE1CATCBSCCSCDKN1BCPFOXO3AFTH1FTLFXNGCLCGGT1GLRXGLRX2GPX1GPX3GPX4GSRGSSGSTA1GSTA2GSTA3GSTA4GSTA5GSTK1GSTM1GSTM3GSTM4GSTM5GSTO1GSTO2GSTP1GSTT1GSTT2GSTZ1LTFMPOMSRAMSRBNOS1NOS2ANOS2BNOS2CNOS3PON2PRDX1PRDX2PRDX3PRDX4PRDX5PRDX6SEPP1SIRT1SLC25A27SOD1SOD2SOD3TFTXNTXN2TXNRD1TXNRD2TXNRD3UCP2Vitagenes (longevity assurance processes-chaperones)HMOX1HMOX2HSPA1AHSPA1BHSPA1LHSPA2HSPA4HSPA5HSPA6HSPA8HSPA9BHSPA12AHSPA12BHSPA14genes associated with cognitive functionARCHRM2CTSDVEGFgenes associated with ADAGERAPPHTR2AIDEIL1BPLAUstress response genes altered in aged mouse brain [28].APODCRYABCSNK1DCTNNB1CTSHCTSSCTSZDDIT3DNAJB1DNAJB2FOSBGFAPJUNBNDRG1NR2C2SAA2UCHL1VIMMitochondria complex 1NDUFA1NDUFA2NDUFA3NDUFA4NDUFA5NDUFA6NDUFA7NDUFA8NDUFA9NDUFA10NDUFAB1NDUFB1NDUFB2NDUFB3NDUFB4NDUFB5NDUFB6NDUFB7NDUFB8NDUFB9NDUFB10NDUFC1NDUFC2NDUFS1NDUFS2NDUFS3NDUFS4NDUFS5NDUFS6NDUFS7NDUFS8NDUFV1NDUFV2NDUFV3
Genes (7): APP GLRX HSPA9 MSRB2 NDUFS1 NDUFV2 NDUFV3

Column: 1471-2156-8-43.nxml--gene_symbol
Genes (138): AGER APOD APP AR BACE1 CAT CBS CCS CDKN1B CHRM2 COXFA4 CP CRYAB CSNK1D CTNNB1 CTSD CTSH CTSS CTSZ DDIT3 DNAJB1 DNAJB2 FOSB FOXO3 FTH1 FTL FXN GCLC GFAP GGT1 GLRX GLRX2 GPX1 GPX3 GPX4 GSR GSS GSTA1 GSTA2 GSTA3 GSTA4 GSTA5 GSTK1 GSTM1 GSTM3 GSTM4 GSTM5 GSTO1 GSTO2 GSTP1 GSTT1 GSTT2 GSTZ1 HMOX1 HMOX2 HSPA12A HSPA12B HSPA14 HSPA1A HSPA1B HSPA1L HSPA2 HSPA4 HSPA5 HSPA6 HSPA8 HSPA9 HTR2A IDE IL1B JUNB LTF MPO MSRA MSRB2 NDRG1 NDUFA1 NDUFA10 NDUFA2 NDUFA3 NDUFA5 NDUFA6 NDUFA7 NDUFA8 NDUFA9 NDUFAB1 NDUFB1 NDUFB10 NDUFB2 NDUFB3 NDUFB4 NDUFB5 NDUFB6 NDUFB7 NDUFB8 NDUFB9 NDUFC1 NDUFC2 NDUFS1 NDUFS2 NDUFS3 NDUFS4 NDUFS5 NDUFS6 NDUFS7 NDUFS8 NDUFV1 NDUFV2 NDUFV3 NOS1 NOS2 NOS3 NR2C2 PLAU PON2 PRDX1 PRDX2 PRDX3 PRDX4 PRDX5 PRDX6 SAA2 SELENOP SIRT1 SLC25A27 SOD1 SOD2 SOD3 TF TXN TXN2 TXNRD1 TXNRD2 TXNRD3 UCHL1 UCP2 VEGFA VIM
